Gene lists read by software from the paper's tables and supplementary files (Rummagene). Names were converted to human gene symbols, whatever the organism studied; row order is not kept.

Genes (6): SMAD2, JAG2, KDR, S1PR1, CDKN1A, EGFR
Column: fcell-07-00032.nxml--Gene_full_name

Paper: PMC6436196
